Source: Rummagene, which extracts columns of genes from supplementary tables. Genes are given as human symbols even where the study used another organism, and not in the table's order.

Genes (5): TMEM43, DSG2, SCN5A, DSC2, PKP2
Column: 12015_2023_Article_10615.nxml--Gene
Caption: ventricular tachycardia (CPVT), long QT syndrome (LQTS), short QT syndrome (SQTS), ACM and BrS [15**4**]  ACM genes related to experimental researches in hiPSC-CMsDSG2SCN5APKP2PKP2, JUPDSG2, DSPTMEM43-DSC2

Paper: PMC10661732
